Paper: PMC4670960
Source: Rummagene, which extracts columns of genes from supplementary tables. Genes are given as human symbols even where the study used another organism, and not in the table's order.

Column: oncsis201534x3.xls-PtA_nonsilmut_noreapt_txt-Unnamed_1
Caption: Click here for additional data file
Genes (148): ELL3, SLC35G5, RIN1, LARGE1, USP9X, FUT9, TAS2R31, WNK2, FCSK, TOPBP1, NPEPPS, MTHFR, ESRRA, NEO1, NPHS1, DOCK5, PKD1L1, EIF2AK4, LAMA5, NRF1, GP1BA, PLCB3, STUB1, MUC5B, GLT6D1, GXYLT1, DISP3, PABPC1, MYO18A, ZFP64, UBE2V2, TMPRSS5, PXDNL, BCL6B, ZNF814, SUFU, FBXL14, COL6A6, BMS1, ANKRD36B, CALHM3, NIBAN3, PNLDC1, CASZ1, MUC6, KRTAP4-3, MADCAM1, TNRC18, IFT88, MYH11, OR10J1, DCBLD2, UNC119B, TSHZ1, TMEM191B, ACSBG1, MUC17, ATP6V1A, OR52H1, H3C4, PER3, AQP7, TUSC1, TCTN3, H1-8, KRT10, PAXX, AHDC1, ENOX1, PAM, DBH, KIF4B, UMOD, OR51A7, FOXE3, ABCC4, CAPN6, RP1L1, RNF208, DERA, DSPP, ACTC1, NFRKB, CDC14B, CDK13, PCID2, PTF1A, HOXB1, OR1B1, KMT2C, PITRM1, COL6A2, RIPK2, ZNF829, ZNF665, HEATR1, NEFH, KRT4, AFAP1, TACC2, CELF3, CIMAP1D, LCA5L, PRSS1, KRTAP4-11, CNOT6, CDC42SE2, CDH10, WDFY3, RINL, PCSK4, RBCK1, TIA1, TCHH, SCAF1, SPIRE2, TTC3, PLIN4, PRDM15, TAPT1, COA7, TAS2R43, ADAMTS7, POU4F2, HEATR6, UBAC1, MYO18B, CCNK, KDM8, ADGRA3, GPRC6A, CLSTN2, XPO1, TTF1, PHGR1, RARA, DNAAF8, PRG4, UBALD2, TRIOBP, NAV3, ABCA1, HACD3, CCDC32, HMX1, CAMKK2, PHF14, NUP153

Column: oncsis201534x5.xlsx-Sheet1-Supplementary_Table_S4_Gene_list_for_independent_validation_of_mutations_by_Sanger_sequencing
Caption: Click here for additional data file
Genes (37): KRTAP4-5, PDLIM2, GPRC6A, FBXL14, HEATR6, AQP7, PSD3, TBP, ENOX1, CENPE, MYH11, SUFU, CLSPN, FAM43A, FCSK, KRTAP4-7, ZNF665, RINL, DCBLD2, TIA1, HGF, ABCC4, RASAL1, HTR3D, PRLH, ROR1, TMEM129, STX2, BCL6B, AHNAK2, UMOD, GPR37, MUC5B, ZSCAN29, DIDO1, KRT4, TP53

Column: oncsis201534x4.xls-Table_S3_PtB_nonsilmutation_txt-Unnamed_1
Caption: Click here for additional data file
Genes (179): OSBPL2, ZSCAN29, GAS6, CFAP251, NCOR2, GDPD5, ADAMTS3, SFRP2, FAM43A, EPOP, CD180, H2BC9, BRD8, LRRIQ3, DAZL, MUC4, KRTAP4-5, ADPRHL1, SPATA31C2, FOXF2, MAP4K2, C6orf132, KBTBD3, TNC, FHL5, ZNF267, SUPT20HL2, REXO1, SLFN11, HRCT1, AHDC1, SF3B3, DPP4, TSHZ1, TMEM120B, CSN2, DAB2, HTR3D, TBP, ABCA1, SLC9B1, ZNF737, POU2F2, G6PC1, TP53, PLEKHA6, FAM178B, KRTAP5-8, CHCT1, SCAF1, PARD3, ZNF208, SPATC1, GP1BA, FBXL16, KRT2, NPL, CC2D2B, PCSK5, MISP, DNAH2, TOP6BL, MUC1, TTN, SLC6A1, ATP11C, ALPK3, CNTNAP2, ANKRD36, BCORL1, ZNF516, RAB4B, DSPP, FBLN7, NXF1, EP400, EPHA2, SPG7, PDLIM2, ESR1, PRR14L, CENPE, BMS1, CHMP6, TPP2, ENPP3, ZNF865, ZNF606, DACT2, TMEM129, DNAJA1, ZNF814, HGF, ZFYVE19, PTPRT, ZNF107, METTL24, NUP210, MYO1D, NEXMIF, ARHGAP33, KCNC3, TNRC18, PDE4B, RAPH1, BCL6B, CAMKK2, GDF3, ADCY6, SRRM1, GPR37, FZD8, CELSR2, KRTAP2-2, THBS2, CKAP2L, PIK3R2, DOCK1, EML1, KRTAP4-7, MYL9, KRT4, MUSK, CLSPN, MBD2, GLI1, GGN, FKRP, PIR, ATP6V1A, HNRNPL, DIDO1, TRRAP, XPO5, CAMKMT, PLIN4, PRDM15, CTU2, PPM1E, PRLH, IGF2BP3, ANHX, TANGO6, RASAL1, SASH1, AIM2, KMO, RASL12, C1orf116, PKP3, PLCH1, PSD3, STX2, TPTE, PCDHA8, KCNN2, INO80E, DDIAS, TAS2R31, KDM6A, VN1R2, FEZF1, AHNAK2, PNMA8B, GXYLT1, ZIC3, SLX4, TBC1D15, COL11A1, EPYC, ROR1, ZNF318, NAT16, ADGRV1, ZFYVE26, CCDC66, IL2RA, KRTAP4-8, PRICKLE2
